Paper: PMC8296752
Source: Rummagene, which extracts columns of genes from supplementary tables. Genes are given as human symbols even where the study used another organism, and not in the table's order.

Column: 13148_2021_Article_1133.nxml--Gene
Caption: We systematically searched the literature in the PubMed database and obtained 5**3**  Hypermethylated genes in chemoresistant ovarian cancer patients (epithelial ovarian cancer)NCALDSLC1A6RXRGITGB6DLG2CTBP2LAMA3OR1E2OR5T3OR4B1EPB41L1OR8H3GABRA6OR10A5RIMS1GCNT3MYH4PIK3R3
Genes (32): ABCB1, ABCG2, ASS1, BRCA1, CLDN1, CLDN4, CSK, DNAJC15, DOK2, FANCF, FBXO32, FZD10, HOXA10, KLF4, MAL, MLH1, MSH2, MSX1, NAGA, OXCT1, PTEN, RASSF1, RGS10, SERPINE1, SFRP5, TGFBI, TMEM88, TRIB2, TUBB3, UCHL1, ZMYND10, ZNF671

Column: 13148_2021_Article_1133.nxml--Genes
Genes (18): CTBP2, DLG2, EPB41L1, GABRA6, GCNT3, ITGB6, LAMA3, MYH4, NCALD, OR10A5, OR1E2, OR4B1, OR5T3, OR8H3, PIK3R3, RIMS1, RXRG, SLC1A6
